Paper: PMC13534604
Source: Rummagene, which extracts columns of genes from supplementary tables. Genes are given as human symbols even where the study used another organism, and not in the table's order.

Column: pnas.2627985123.sapp.pdf-2-HRE-only_Containing_Genes
Genes (57): ADM ALDOA ALDOC AMFR ANGPTL4 ANKRD37 BHLHE41 BNIPL CA9 CCN2 CCNG2 CD99 CDKN1A CITED2 COL5A1 COX4I2 CYBB EDN1 ENO1 ETS1 FECH FLT1 GAPDH GPI HK2 ID2 IGFBP1 IGFBP3 IGFBP4 KDR KRT14 LGALS1 LOX LOXL4 LRP1 MCL1 MMP1 MMP2 NOS2 NPPA NR4A1 PCK2 PGK1 PGP PKM PLAUR PMAIP1 SERPINE1 SLC16A4 SNAI2 TF TFF1 TGFB1 TGFB2 TPI1 TWIST1 WT1
